Paper: PMC10777062
Gene lists read by software from the paper's tables and supplementary files (Rummagene). Names were converted to human gene symbols, whatever the organism studied; row order is not kept.

Column: mmc4.xlsx-Brazil_TBDM_cor-Var2
Caption: genes. The correlated genes and their respective rho and p values are available in **supplemental material S2**  Supplemental material 2. Correlated genes results.xlsx file containing detailed data regarding the correlation analysis performed between the most informative lncRNAs and all genes
Genes (775): TOR1AIP2, PLEK, CNOT11, TTC9, PML, CD46, HCAR3, CDC25B, USF1, MARCHF5, TRIM25, DUSP3, SRBD1, WSB1, SLC68A1, ALG1, CD48, MAPK14, SNX10, TOP1, PHF21A, BCL11B, H2BC21, CACNA1E, PIGO, PGK1, SP100, PSMA4, GALNT3, SOD2, ZNFX1, PPP1R3D, ADAR, MRPL16, SNAP23, DMXL2, GNS, CAP2, ARPC3, SLC2A4RG, ANXA3, TBC1D2B, TCERG1, ERG, RTN4, MAST4, GABPB2, IFIT3, CRIP1, TRIM69, CNTNAP5, ZNF445, TRIM56, CAMP, SORT1, SPTAN1, ZNF549, PSMB10, GLS, XIAP, H2BC18, LYZ, ORM1, XRN1, ZC3H3, CDK14, CHUK, EPG5, SDHC, LRRC45, PHF11, OLR1, PSTPIP2, FCGR3A, FPGS, SPATA1, VSX1, FYB1, LGALS8, RAB8A, SECTM1, KDM1A, ISG15, VRK2, DHRS9, EFR3A, AGK, LRRC4, PDE4B, PHTF1, SPPL2B, CYBC1, GLIPR2, UBE2L6, CLIC1, RHBDF2, LTBP4, KLHL2, XDH, VILL, GPD1L, CLTCL1, MITD1, MAX, GPR156, NTNG2, SERPINB1, TRIM21, PDCD1LG2, METTL16, MXD4, FPR1, SIPA1L2, TNFSF13B, BCL3, ITPRIP, MAP2K6, ELOVL5, NT5C3A, DYRK1A, SCYL3, GYG1, LRG1, GIMAP4, P2RY14, EIF4E3, PIEZO1, EIF4G3, IGSF6, CETP, IFIT2, RAB5IF, SEPTIN4, SNX20, MCMBP, DHX37, VMP1, RBCK1, IFI35, LILRA5, SLC22A4, LCN2, LIMK2, FBXO6, PTPRJ, USB1, CPEB4, SPPL2A, OLFM4, TET3, PARP11, SLC2A3, DCN, FCER1G, GBP1, SMTNL1, IFNAR2, TRIM5, PPP1R15B, P2RY13, TAP2, KIF22, ING5, PDE4DIP, YIPF1, PGS1, ICAM1, RAB24, ZCCHC2, MIA3, SELL, BAZ1A, ACSL1, CASP1, UGCG, UVRAG, CTBS, ST3GAL4, SLC25A44, IL27, PTTG1IP, H3-3A, AOAH, PARP14, SSR1, ZNF200, CR1, GPATCH8, CXorf38, DNHD1, SBNO2, VPS9D1, KIF1B, MTHFD2, ZNF438, GTPBP1, LRRC56, HLX, WDR59, RAB1A, ACO1, NFATC2, RSAD2, NFYC, MARCHF9, ABCB8, TYMP, MXD1, ATF3, ATG3, EPB41L5, CALCOCO2, GABRR3, APOL6, KIF24, MCM8, RNASEL, MPZ, MAD2L1BP, SFMBT1, SFXN2, TRIM22, TBC1D8, LYN, SULF1, IFNAR1, GNA13, PRTN3, MS4A3, FNDC3B, NLRC4, RMI2, SOCS1, LBH, LTBR, TNFRSF1A, ARL11, ZNF398, MOB1A, APOL1, KCNE1, OASL, MCTP1, TAF12, MCL1, APOL2, EPS15, MYL12A, TUT7, ATG4B, SLC8A1, LYPLA1, GADD45B, PLEKHG6, IL4R, UBXN2B, TMEM165, ZBP1, HHEX, CARNS1, GBP3, MEGF11, PACSIN1, EPHA10, PSMB9, IRF1, RAB33B, ABI1, TBC1D14, RNF169, ABRACL, TLR4, KCNH7, DYNLT1, SELENOF, IRF7, IL18R1, SPTLC2, STK39, SAMD9L, TET2, GRAMD1B, HDAC4, KCMF1, SDF2, KIAA0040, TRIM65, IFITM1, ACOT13, LYRM1, TRIM38, IFI6, NUB1, DAPP1, PRRG4, JAK3, PSME1, OGFR, SEPTIN9, PFKFB3, TRAFD1, NAIP, AKR1C2, ESRP2, WSB2, SBF2, ABCA13, LAT, DENND1A, FFAR2, CSNK1A1, FAM241A, SP110, THEM4, PLSCR1, FGL2, USP15, SGK1, CNNM3, GMPR2, LMNB1, SMG7, N4BP2L2, SLC35A5, GSDMD, POMT1, GBP6, FKBP1A, SAMHD1, PIK3C2B, CIMAP1B, DNAJC13, GBP5, LMO2, SAT1, CERT1, C5orf58, EMC7, CD44, LILRA6, ARHGEF11, ARL8B, KPNB1, NSMAF, NFE2L2, FAM20A, CTSS, INPP5E, AGFG1, PHLDB3, LAP3, MSL3, MBOAT1, RIGI, HIF1A, VGLL3, MED28, C3orf38, SIGLEC9, IFI44, GBP4, JUNB, TRANK1, GABBR2, CLDN18, NABP1, TLR8, SLC34A3, OR52K1, GSK3B, IGSF8, POLR1B, FPR2, ZIK1, ZNF3, MZT2B, CCR2, MCEMP1, ITM2B, MFF, SLC38A2, GIT2, PHF19, VAMP5, IFIH1, CARMIL2, PDAP1, DYSF, FAM8A1, HSD17B11, H3-3B, IFITM3, LRIG1, KCNE3, DISC1, NMI, CASP4, MRPL44, COP1, ELANE, AIM2, BTN2A1, PSMB4, DVL1, TNFRSF25, FUT9, TAFA2, HNRNPLL, AGTRAP, HSPA6, ACD, LPCAT2, LTF, LACTB, CYREN, CCDC71L, SDR42E2, FHIP2A, LYSMD2, MPO, TNFAIP6, DEFA3, ZHX3, CALHM6, SLC25A45, CREBRF, DDX60L, TNFSF10, AQP9, BATF2, H2BC6, SFT2D1, ADM, DIPK1C, DPYD, RNF213, POMP, CHMP5, MSRB1, CYP2B6, ASPHD2, TAPBP, SLC9A8, TMEM140, DCPS, PTPRT, NUP188, DPP6, SLC25A15, SESTD1, SOCS3, CBFA2T2, PXT1, SEC61B, HAUS4, DDX60, MOV10, ITPRID2, RSBN1, SAMSN1, SMARCD3, IFFO2, TMOD3, CRISP3, RHOT1, LIMK1, BCL6, HMX2, LMAN2, IL24, RBL1, ZBTB34, FCGR2A, CYB5R4, CD274, MMS22L, CPD, SIPA1L1, FAM111A, C1orf162, BST2, STX11, BRI3, AZU1, GAB2, GPR155, APOBEC3A, ZC3HAV1, TAP1, AKIRIN2, PIK3AP1, KCTD12, TULP4, SRGN, CEACAM8, UBTF, CD63, RAB11FIP3, MEF2A, PCMT1, ARHGEF4, VNN2, EDEM2, CHMP2B, ANKRD22, MMP8, FIG4, SUSD6, SLC40A1, DHX30, SQOR, GPR65, SIGLEC6, CMPK2, TGFA, MYH7, DEFA4, PLA2G4B, IRAK4, ACACB, RNF24, NFKBIZ, NFIL3, IKZF3, TLR1, IL1RN, TDRD7, PAGR1, ATP11A, VWC2, STX12, DISP1, RP2, GK, RBM47, ACOT9, ERCC2, PSMB8, FEM1C, WDR72, ZNF598, TMEM33, SMCHD1, SHISA5, ITPRID1, SULT1C2, GCA, UBE2D1, LRRC14, LY96, WDFY3, FBXL5, JAK2, PPP1R3B, ZNF831, TNRC6C, SLC32A1, ITFG1, SH3GLB1, STK3, PFDN1, EIF2AK2, UPP1, BCL10, LAPTM4A, XAF1, ITPR3, MAP4K1, S100A9, STAT2, GSTO2, CD59, ERI1, RNF114, CD24, STX3, RAD54L2, SIM1, CGAS, PATL1, EPSTI1, VPS13B, CYRIB, PLBD1, GSTO1, TAB1, RNF175, SH2D3A, CSF2RB, MORN3, PSMB3, DOCK4, TCN1, SCARF1, TSG101, GNB4, ETV6, UBQLN2, OAS1, LIPM, ZNF530, LHFPL2, SIRPA, RIPK1, DNAH17, CC2D2A, AFF1, NPC2, THOC5, CIRSR, RALB, VCPIP1, CASP5, CFLAR, HAUS5, TOR1AIP1, CD53, TRIB1, NSD2, STX17, NANS, PFAS, IFI16, LRRK2, ZNF500, HCAR2, FLVCR2, DUSP1, TLR2, SERPINB13, BST1, PLXNA3, RGR, TCAIM, RNF149, B2M, FRMD3, CNIH4, LMTK2, PLD4, CHRNA6, CREB5, SERPING1, ARLN, USP25, CHSY1, POLB, DPH1, DRAM1, GALC, CTSZ, PSME2, VPS52, ERLIN1, INCENP, AKAP13, AP5B1, H1-6, ZBTB4, TMEM260, ATXN7, CARD16, RNF145, OSTF1, CDC73, IRF2, ACAP3, FCGR1A, MVP, B4GALT5, SLA, CEACAM1, TIMM10, ZNF395, BRD9, WARS1, SEC24D, FASN, LCP2, RTP4, CAPNS2, SEPHS2, INHBA, SEMA4C, PRR13, DISP3, RUSF1, SPTLC1, CAPRIN2, STEAP4, ALPK1, ACSL4, PTK2B, CEACAM6, DIP2B, TANK, RALGAPA2, STMN3, FAS, DECR1, RTF2, CHD1, ARHGAP26, NUDT16, RBMS1, SLC26A8, MCTP2, CYBB, WDFY1, ABHD3, IFI44L, PTPN1, SPOCK2, TIFA, NAMPT, ABHD17A, PRDM1, SCAND3, MICB, CCNL1, STAT1, RAB20, RNF130, CSRNP1, PTPN2, CPEB3, ATF6, PPP2R5D, BPI, UBE2D3, PSMD6, HADHB, ETV7, TDP1, AICDA, MR1, KCNJ15, PARP9, APBB1IP, OSM, TLR5, TMEM185B, IDH1, PPIL3, GRWD1, GABRQ, TMEM150B, VAMP3, DRC8, SP140, GPR160, NUPR1, SAMD8, ERP44, IL1B, CELF2, RSRP1, MSRB2, RNF13, GSTK1, PRELID1, ARK2N, GCH1, C1GALT1, KCNJ2, GLRX, SHOC1, GBP2, DTX3L, HERC5, GAN, ROPN1L, KREMEN1, PDE10A, INSL6

Column: mmc4.xlsx-Brazil_TB_cor-Var2
Genes (1161): ETV6, UBE2R2, TLR4, MIEF1, GNAI3, ZNF445, VAT1, ADM, CACNB2, VPS9D1, VRK3, TSPYL2, H1-6, ATF6, CPD, FAM111A, INHBA, OSBPL11, GPBP1L1, IFIT3, UPF3A, GNB2, CLIC1, RGL4, ABCA13, PSME2, KRT5, TYMP, PCYOX1L, IL1RN, TBC1D2B, CNNM3, STK3, JPT1, RALY, ELF2, MLKL, DCAF16, TMEM50A, CEACAM6, STOM, CXorf38, SFMBT1, CHD1, TMEM127, ADAR, CASP4, MZT2A, ARPC5, BPI, PHTF1, ACSS3, RNF13, SNX32, RNF220, ZNF530, CYP24A1, PTPN12, SELPLG, EZR, TMEM165, PRRG4, C1QA, EIF2B4, TM9SF2, GNG5, DTX3L, SNX20, KIF22, KIDINS220, GALNT3, ELF1, ARSB, ZNF607, ORM2, GPR160, PSMB8, CAMKK2, HIPK3, LMNB1, SAMSN1, BATF2, TYROBP, FCER1G, PDAP1, PPP1R3D, DNAJC13, SAT1, PSMB4, ST3GAL4, CTU2, ALPL, RTP4, CHTF18, VMAC, UHRF1, UBE2D3, ZBTB7B, MCTP1, SOCS3, FAM168A, ZFP36L1, PPP1R3B, CRYGS, TRAF6, SART3, CMTM6, NME3, CARD8, AQP9, LY96, SP140, DISP2, CASP1, NUCB1, DGAT2, RARA, ZIK1, MEGF9, SH3BP2, GBP1, PTK2B, VCPIP1, VPS52, EPHA8, VNN2, SLC25A4, PLEK, TOR1AIP2, OSM, SLC16A10, FCGR3B, RNF169, FBXO6, MARK3, PM20D1, PTBP3, BRMS1, SIRPD, SLC16A3, BEST1, RAC1, NOL6, USF1, IFNAR2, EFHD2, TRIB1, UFD1, PLSCR1, MAP4K1, RAB1A, KLHL22, CENPH, RCBTB2, BTN2A1, HID1, HGH1, DERL2, ZDHHC5, STAM2, IFITM2, ENTPD1, DECR1, HLA-B, MACC1, YIPF1, AIM2, MYL12B, TOM1, PROK2, MICB, DROSHA, AMN1, CETP, CEACAM1, F5, WDR5, HLA-E, VAV1, ERGIC1, TANK, MPZ, YIPF4, ANO9, LIN7A, LRIG1, MICU1, EDEM2, KCNJ2, DUSP1, PATL1, PPP4R1, CHSY1, CDK14, OR2M3, ACO1, SUDS3, TMEM185B, RASA3, ICAM1, TAFA2, CEACAM3, MORN3, MTMR2, FKBP1A, SNRPD3, IFNGR2, CPQ, LMAN2, ZSWIM6, GBP6, RNF149, EPB41L5, PML, HDAC4, UBE2B, SULT1B1, MTA1, PIDD1, TBK1, MYO9A, APRT, DBP, SOX18, CD177, AURKAIP1, LHFPL2, MTF1, IFNAR1, ATP6V1B2, MARCKS, ALDH1A2, CCNL1, FCGR2A, TMEM140, DNAJC11, TLR8, FBL, FCAR, CMPK2, HOOK1, HIVEP1, RSAD2, MANBAL, LONRF1, NCKIPSD, KREMEN1, TLR2, SRGN, TLE4, CKLF, ZNF74, OAS3, MCTP2, MAP3K11, KLHL2, USP3, CIMAP1B, DENND5A, BASP1, SLC22A15, LYN, HSPA9, RP2, GBP5, MTPAP, ADGRG3, CD46, STX17, C1RL, LAPTM4A, CACNA1E, BIN3, RBBP7, PFKFB3, NEDD9, DDX54, RHOQ, ACVR2B, GADD45B, RBM23, UBQLN2, NUP155, CKLF-CMTM1, METTL9, LMO2, SORT1, SLAMF8, KCNJ15, SCYL3, CFLAR, NFE2, PFDN1, NT5C3A, PAG1, DHRS9, RNF145, MR1, GCH1, SERPINB1, KCNH7, SLC12A6, CITED4, PARP12, RAB7A, PSMB9, TFE3, ETS1, LIPM, FURIN, STN1, BOP1, TNFRSF10C, SPATA7, IQSEC1, BLOC1S1, SIPA1L1, ZFP36, NFAT5, BIRC5, IVNS1ABP, WDFY1, LRRC4, GBP2, DNAJC5, CASP5, GBP4, TRIM65, G0S2, GCNT7, ADPGK, TGIF1, RSRP1, ARL11, XRN1, CNOT11, AK5, TGFA, GNAI2, FARSB, PRKCH, SHOC1, PUS1, H2BC6, IL4R, PPP1R15B, DHRS13, GLRX, STK39, LRG1, VRK2, CDH24, DENND1A, LRPAP1, RNF213, LYST, SIDT1, DPYD, POLRMT, ZBTB10, GMFG, FRMD3, MDC1, NOP14, SPATA1, IRAK3, GLS, GRAMD1C, CAMP, RRP8, GMPR2, DGCR2, FHIP2A, MYD88, MOSPD2, ADAM23, APOBEC3A, PIM2, SHISA5, PCCA, POLR2J, FAM20A, GLUL, SLC25A45, TXN, DDHD2, CYB5R4, SFT2D1, GYG1, RAB33B, CCDC71L, SLMAP, RAB1B, NFIL3, COP1, DHRS12, CYREN, NDEL1, EIF4G3, RALB, IRAG1, SAP30L, BCL11B, SPATA6L, UPP1, NDRG2, TADA3, MAFB, ZNF621, TNRC6C, RNF130, RIPK2, N4BP1, GALM, LRP10, HNRNPH1, LASP1, DDX60L, XIAP, HAPSTR1, MRPL44, NDUFB6, MITD1, RAB5IF, IGSF6, MEF2A, CYTH4, IL10RB, FBXO38, WARS1, MOB1A, NAPA, PDK3, CEP128, VAPA, LAMTOR5, TAP1, LONP1, MID2, HSD17B11, ITPA, KIF13A, RBMS1, KDM7A, ZNF200, PRKN, VAMP5, RUNDC1, PGK1, ST7L, TTC32, ATXN1, AGFG1, SECTM1, PARP9, PAAF1, MMP8, ZBP1, EHD1, MBOAT1, PWWP2A, CHD6, CCDC196, AIF1, HCAR3, TNFRSF1A, CD3E, NFYC, EIF5B, IKZF3, ELOVL5, SRA1, HRH2, CHMP3, MXD1, RNF24, SNAP23, ATP5MC1, P2RY14, RABL2B, CD1C, PAK5, HIF1A, ZNF26, ARK2N, RGS19, DESI1, H2AC7, MARCHF5, STK25, SP110, GNAT2, GBP3, SPDYE4, RNASEH1, TNFAIP6, AGPAT3, GTF2IRD2B, HSPA6, ACSL1, DDX60, PSTPIP2, SLC22A4, PLAAT4, UBR2, ARHGEF9, CYSTM1, STK16, FAM120AOS, C19orf38, APOL6, WWC3, OSER1, RGS3, FBXL5, PGS1, GSTO1, ANKRD44, LMTK2, PFKFB2, CBX5, MARCHF9, EXOC6, GDE1, ZHX3, NUCLEOLIN, WDR3, CDKN2D, CYBC1, SEMA6A, ZFYVE16, RAP2C, WSB2, TIMM10, DIS3L, STEAP4, ITPRID2, LACTB, GALNT14, GTPBP1, MAP3K8, ING5, PLAGL1, SEPTIN4, PIK3AP1, TDRD7, NSMF, HLA-F, SMG7, EVI2B, TET2, CSF3R, MED28, SUSD6, ANXA3, PICALM, ZNHIT6, ANKRD13A, SLC2A11, GABPB2, SDCBP, MILR1, NEU1, EIF4E3, FLI1, ZC3H3, C1GALT1C1, CD63, LTF, RC3H1, VSIR, FFAR3, GNS, CACNA2D3, CRK, PDCD1LG2, MAGED1, LRRC25, VSIG4, CEACAM8, CAPS2, DUSP3, MEFV, CR1, JKAMP, DTNBP1, CMTM2, GGA2, ZCCHC2, CMTM1, KAT6B, TRIM69, ACYP1, ANKRD22, CD58, PIP4P2, HCK, IFITM1, USP32, NUPR1, GSTO2, PSMD6, DYNLT1, VMP1, MAP7D3, NSUN2, SPEF2, IQCM, CD300A, NQO2, SMTNL1, TIFA, KBTBD2, AP5B1, CXCR1, JCHAIN, CEP68, DRC8, NRDC, OGFR, PRDM15, CANT1, PLXNA4, AKIRIN2, MTMR3, CEBPB, ZNF267, WDR26, LBR, CXCL16, PARP11, TMLHE, PHF21A, RTN4IP1, ACAA1, SESTD1, TMEM260, PGAP3, ACD, SLCO3A1, IFI44L, C6orf136, PPP4C, GALC, PLEKHO2, FCGR1A, INTS2, CSNK1E, OTUD3, GRB2, PAK1, ETS2, ZNF438, TCAIM, SELL, FAM53C, TMEM59, ARLN, TAF12, STAT1, KDM1A, KLF8, VASP, TAP2, PITPNC1, ZNF331, RNF175, NOLC1, KATNIP, PSMG1, APOL2, RBM47, SPPL2A, UBAP1, BAZ2B, ENDOU, POMP, LIMK2, FAS, SAMD8, PELI2, ETV7, BMS1, NFE2L2, REL, TMEM11, RHBDF2, TRIM5, CHST15, SDK2, DCAF11, UBXN2B, HHEX, KCNK12, PINK1, ABCA1, TET3, CXCR2, EXOSC4, IFT172, SCARF1, TNFSF13B, STAT3, GSDMD, SH3GLB1, NUDT9, MCL1, TRIM38, POLA2, C5orf58, SQOR, FBXL16, RALGAPA2, MAPK14, KIAA0930, GPRASP1, PEX7, FCMR, SDHB, MBOAT2, FXN, GNB4, HRK, PSMB3, IFITM3, ATXN7, SPAG16, DOCK4, THOC5, CIRSR, SOD2, EXOSC2, PRMT2IP, LRRK2, DISC1, FFAR2, GK3, GSTK1, NBN, LETM1, ERLIN1, GM2A, SERPING1, CALB1, WSB1, ECE1, SARM1, ZDHHC18, CC2D2A, NR1H2, APOL1, VAMP3, UBQLN4, LPCAT2, NT5C2, C5orf15, TDP2, DSE, TNFSF10, TMEM154, SERPINB10, FIG4, NFKBIZ, IVD, TRIP10, TRIM13, PRR29, XPO6, ROPN1L, ZBTB34, TECR, MCPH1, GCA, IL6R, HYCC2, DEGS1, FOSL2, PTTG1IP, STAT5A, MMS19, COQ10A, CAPNS2, GAN, BRI3, EPG5, ACOT9, TLR5, ZNF552, HTATIP2, THEMIS2, TMBIM4, LILRA5, MMS22L, GRK6, TRANK1, LTA4H, FNDC3B, MIIP, SBF2, CARD11, ATG3, PLEKHG4, DDX10, TMEM25, SNX10, CD274, TOR1AIP1, FPR1, RHOG, SLC46A3, SLC25A44, CELF2, ZNF586, ACER3, USP33, CD59, KDM2B, KIF24, MARCHF7, BAK1, JADE2, UBE2L3, PIAS1, MLX, NAT10, NUAK2, FES, CNIH4, SERTAD3, SIPA1L2, ZNFX1, PRELID1, HCAR2, IFI44, MSRB1, GLIPR2, USP25, CDIPT, RPAIN, TSHZ1, PLXDC2, RAB31, RIT1, FYB1, IFIH1, BICD1, DNTTIP1, GSK3B, LYPLA1, INSL6, CTSZ, N4BP2L2, CLK3, BACH1, TRIM21, TMC2, RELT, ZC3H14, IFI6, NUMA1, TMEM272, STK38L, RNF144B, DEDD2, DYSF, RXRA, NCF4, FLOT1, ATP6V0B, CALCOCO2, ALOX5, PRKCD, CARS2, MYH10, SLC15A4, IRAK4, STX11, ERI1, IFIT5, ZNF319, BST1, SLC26A8, GAB2, ACTR5, UBE2F, RASSF3, THRA, MKNK1, CYRIB, FAM120C, PSEN1, KIAA0825, SSRP1, ERP44, KIAA0040, ZNF773, MXD3, JAK3, CD53, UBE2J1, DNAJA3, RMI2, CHMP1A, OASL, RAB43, IFI35, PAN2, CCND2, DMXL2, TSEN2, TMUB2, FLVCR2, BMX, JUNB, FTO, NOP56, PRR13, ALPK1, WBP11, PRDM1, NASP, RNF19B, LYSMD2, LITAF, S100A9, S100A11, PSMA4, HFE, CROCC, DYRK1A, PLD4, BST2, TLR1, ZC3HAV1, WIPF1, IFIT2, IL1B, SEPHS2, G3BP1, POLR1B, ZSCAN2, IL18BP, SOS2, DNAH17, ZNF532, TUBGCP5, WDFY3, TLR6, MRPS25, CD55, TPD52L2, DCPS, LYRM1, MBD5, ITM2B, SLC39A1, CPEB3, H3-3B, TRIM22, NIBAN1, PLCE1, CEP89, VCPKMT, GK, REPIN1, SPTLC1, SERPINH1, KLHL3, NTNG2, AXL, SPOCK2, FPR2, MARCHF3, PSENEN, S1PR1, ORAI1, JAK2, DHX30, EGLN1, PSMB10, B4GALT5, UTP25, ZNF831, RIPOR2, SMYD4, MEGF6, RELL1, SMARCB1, MAMSTR, ELL, PDE4B, LMO7, PDK1, GIMAP4, IFI16, BID, IFI30, RNF114, ASPHD2, VPS13B, BCL6, NUB1, PYGL, SIRPB1, CLEC4D, NABP1, METTL2B, BAZ1A, SLC9A8, SLC16A6, TBCD, DAPP1, TRIM25, NUFIP2, QPCT, SBNO2, CALHM6, SLC66A2, RIPOR3, IL27, RPS6KA1, NOCT, SLC25A37, VPS4A, CPEB4, MGAM2, TOX4, HSD17B8, PPP1R13B, DZIP1L, CEP250, UBALD2, OLFM4, ACSL4, MVP, HLA-A, NSMCE4A, ZKSCAN5, LAP3, SMCHD1, POLB, TECPR2, CEP63, CTBS, CSF2RB, PFKFB4, MED11, SP100, BLTP1, SRPK1, KPNA4, CGAS, FOS, SGPP2, NCOA1, PBXIP1, MAX, RAB27A, PSMA5, DENND3, ADSL, GOLPH3L, RNASEL, CD48, SPI1, ISG15, MAN1C1, MCEMP1, UBE2L6, IRF7, FMNL3, GPX3, STX3, CEP162, TRUB2, FAM8A1, XAF1, TNIP1, CA11, CREB5, LCAT, TCERG1, TMEM33, IRF1, CSNK1A1, PDCD11, RBPJ, NAMPT, PHF11, SCRN3, MX2, MCMBP, C3orf38, YLPM1, MECR, SERPINA1, USB1, PIK3CG, LPGAT1, TRIM2, PCYOX1, PRRC1, SLC2A3, PTPRJ, HK3, TSEN34, EIF4H, ABHD3, PLAUR, MSRB2, SAMD9L, CSRNP1, MYL12A, FLOT2, PLXNC1, P2RY13, CARD16, LCK, RASGRP4, SP1, APBB1IP, SRBD1, PARP14, UBE2D1, MAP3K5, MSL3, AGTRAP, SLA, ANAPC1, LCP2, TZMP1, AFF1, SLC37A3, PLIN3, ST3GAL2, RRP9, NUMB, DHRS3, OSTF1, GIT2, MTHFD2, ERI3, PELI1, OSBPL2, NRBF2, EPSTI1, SLC6A6, MAPKAPK5, SEC24D, IRF2, HECA, ARHGAP26, NMI, TUB, ITPRIP, PLEKHG6, NCF2, STAT2, TUT7, SPHK2, NCOA2

Column: mmc4.xlsx-India_TBDM_cor-Var2
Genes (509): CCDC71L, DBR1, GIT2, ZNF267, XPO6, CD28, AGTPBP1, SIT1, APOL2, CYBC1, NOCT, STAT5B, TUT7, TG, LCP2, TMEM260, PANK2, SMTNL1, FAR1, POLR1E, S1PR1, DNAH17, ETS2, RRN3, GRAMD1A, VPS13B, GLOD4, IFNK, TOP2B, SHOC1, SLCO3A1, PPRC1, CAMK4, LONP2, CALB1, ZBTB4, EEIG1, FCGR2A, SLC25A44, PARP9, PLCG1, KIAA0825, PGS1, KLHL2, LAX1, ATF6, PRMT1, LRG1, PPP1R21, DYNLT1, RNF135, PHF20L1, GAB2, TP53RK, NR1D2, ATG7, UPP1, CTBS, KCMF1, IRF9, RPL22, ZNF438, CKLF, CAMSAP1, NOC3L, ABCA13, CNOT11, FNDC3B, ABHD12B, FHIP2A, NCF4, HGH1, ALPK1, KDM2A, LRFN3, TAB1, SECTM1, EIF4E3, BAZ1A, ZFP14, CBX5, GALNT14, PLIN5, SIGLEC9, RNF125, AMN1, MMP25, STX3, STAT3, NAMPT, TIFA, CARD16, CHST15, APOBEC3A, LPAR2, NOL9, STK3, IL7R, TMEM165, TMUB2, SMG7, IL17RA, VPS9D1, TNFAIP8, HYCC2, BLTP1, COP1, RASGRP1, ITGAM, CSNK1A1L, ACE2, NRDC, FANCF, PTK2B, FAM20A, ARHGAP26, TPD52L2, KIF1B, ZSWIM6, HORMAD1, DHRS13, GLRX, NOP53, VCPKMT, TRIM25, CSAD, LONRF3, ITPRID2, THOC5, NOC2L, VAV1, EPG5, FES, BPI, SLC22A4, MCTP2, BCL6, NUPR1, CHIC1, ST3GAL4, MCTP1, NABP1, KCNH7, G3BP1, MTX3, NFE2L2, CSF3R, SMCHD1, C5orf58, VSIG4, EGLN1, CFLAR, DOCK4, IRF1, NTNG2, KDSR, NFX1, FBXL5, DCPS, FIG4, MPO, SLC37A3, CAMP, PPP1R3B, GPR141, SLC16A3, MCM3, CYTH4, SLC12A6, IFFO2, MPHOSPH10, NR6A1, MLKL, SP100, DNAH14, JADE2, IVD, MPRIP, IL1B, ZBED11, DDX24, KIF22, FFAR2, RHBDF2, KREMEN1, MTRFR, NF2, RTL6, APOA2, WDR43, GATA3, MGAM2, ARL11, DEDD2, SAMD9L, FYN, ABHD3, ANKRD44, TBC1D8, SOS2, UBE3B, NARF, IRAK4, URB2, GABRR2, TMEM88, GALNT3, OSM, USP3, APPL2, ADGRG3, ADM, USP20, PLXNC1, RBM47, HCK, LCN2, SIPA1L1, BCL11B, CCDC30, IMP4, CYRIB, SLC9A8, ABCB1, PTPRE, GK, CYB5R4, AP5B1, ARHGAP35, TAS2R40, EIF4G3, CREB5, FYB1, RNF149, MVP, SEPTIN9, EPB41L5, KLF12, IFNAR1, S100A8, ELF2, LRPPRC, CYREN, ABLIM1, TNFRSF1A, WSB1, NCBP2, RAB1A, RALGAPA2, LHFPL5, DOK3, DPYD, ELANE, NADK, PACSIN2, TRPC4AP, MXD1, ALPL, CD59, MGAT4A, STX16, PHF21A, ADH5, SP110, SBF1, LITAF, FOSL2, KMT2C, DMXL2, ATP8B4, GCN1, MAPK14, DEFA4, KPNB1, KCNJ2, WDR54, RNASEL, ETV6, NUP155, DDAH2, CNIH4, ACSS3, ROPN1L, MSL1, CEACAM6, LY96, LIMK2, PHTF1, NFKBIZ, C1RL, FCGR1A, ZNF256, TLR2, RPL7L1, OLFM4, DYSF, BCL9L, ZC3H3, NLRC4, JAK3, F5, KCNJ15, LRRC4, KIDINS220, ANXA3, CD300LF, KDM2B, CD3E, PFKFB3, DAPP1, STXBP2, MTMR3, BAIAP2L1, ATXN7, CMTM1, DOCK5, HDAC4, SH3GLB1, CEACAM8, ALDH1A2, AANAT, LRP10, JAML, TET2, NT5C2, CIMAP1B, SORL1, CC2D2A, MMP8, SUMF2, SLC38A1, CACNA1E, TMEM140, FBXO32, PIM3, CD96, WWC3, HIVEP1, DENND5A, CASP5, PFKFB4, SETD1A, VMP1, FAS, TC2N, GK3, NECAB1, PFAS, LBH, MAP4K1, CD274, DOCK10, SOCS3, LRRK2, LYN, ZFP36L1, RCAN3, NSMF, TLR1, OGA, LMTK2, IL18R1, NOP14, SPATA1, MSL3, AFF1, DDX60L, INO80, TBC1D1, AIM2, STEAP4, TMEM185B, ARL4C, TBC1D14, CRK, EXOC1, MEN1, NUMB, NFAT5, SBNO2, GPR155, NAT10, PRDM5, NAIP, MFNG, CASP1, DYRK2, EBLN2, LTF, PYGL, SLC51A, NDEL1, PLEKHG6, DENND1A, SLC68A1, MXD3, PTPRJ, MAGEH1, NCOR2, SOD2, CASP4, APC, JAK2, CEACAM3, ADAMTSL4, DCTD, BEST1, XRN1, CSF2RB, HSPA6, TLE5, ACSL1, HERC3, NMI, PRR12, RAB24, PRPS1, SESTD1, PLIN4, ATXN1, PROK2, CD58, ARHGAP27, P2RY10, COX18, RNF24, ITK, LMNB1, FAM168A, HCAR2, URI1, OLR1, CHSY1, ENTPD1, EXOC6, ERG, RNASEH1, ALOX5, SIPA1L2, IFITM2, DRC8, USP32, RNMT, TGFA, RORA, FLOT2, CRISP3, CDH23, INSL6, ZDHHC18, CPEB4, RBM28, ZNF43, CHD3, OPLAH, TECPR2, CYSTM1, TCAIM, ZNF445, BCL3, H1-6, SRPK1, GCA, GPATCH8, ACAA1, VEGFB, TLR6, RNF175, AKIRIN2, DOCK8, DDX54, RABEP1, CDK14, PSTPIP2, NIBAN1, RIPOR2, ZC3H7B, DECR1, FBXO38, AKAP13, GTPBP1, SMARCD3, ETS1, HAPSTR1, MRS2, HACL2, GPR27, COQ2, CEACAM1, DPP4, HCAR3, CR1, HK3, GBP2, ATG3, WDFY3, POLB, USB1, NPEPPS, UBIAD1, SBF2, TYMP, ZBTB34, ADCY9, TLR5, TLE4, SFXN1, ABCD2, SLC26A8

Column: mmc4.xlsx-India_TB_cor-Var2
Genes (564): BLTP1, ZNF230, MRPL16, GBP5, ADAM8, NOCT, MAPK14, LIMK2, TTC3, NFKBIZ, HCK, TCF7L2, SLC16A3, SEMA4A, KIF1B, MSRB1, SHKBP1, VASP, SAMD9L, TRAFD1, TUT7, HCAR3, MTR, SFT2D1, IFNAR2, TMEM165, SESTD1, STMN3, AANAT, UPP1, ZNF319, ATP11A, EXOC6, SEPTIN4, ADM, ITGAM, PARP14, SFXN1, DPYD, SLC9D1, GCA, TBC1D14, ERG, IL4R, CD58, PFKFB4, STAT1, FAM20A, JAML, APMAP, EGLN1, GLRX, ATP8B2, UTP20, PTPRE, TCAIM, DOK3, ARHGAP26, CDS2, UBE2D1, XRN1, FGR, WDR43, KREMEN1, TECPR2, SLC12A9, CYB5R4, MEFV, GPR155, ESYT2, MYBPC3, CNIH4, RAB31, TLR1, FCAR, ZDHHC18, METTL16, LSMEM1, ACSL1, UBXN2B, SNX27, TMEM260, DENND3, RNF13, USP3, SRA1, HYCC2, MLKL, SIPA1L2, PGS1, ZNF438, IFITM1, LYST, MEF2A, PTPRJ, DOCK4, FAS, HFE, CARD8, SP110, FCGR1A, THEMIS2, RNF149, MXD1, DGAT2, ANXA3, PP2D1, FIG4, ITPRIP, MYH10, CD55, ILF3, ZNF467, SPOPL, GNG10, APOL2, SMARCD3, REPS2, GBP1, LRG1, BRI3, NBN, GMPR2, RIPOR2, ASAH1, ACAA1, PPP1R3B, ECE1, PARP8, POLB, NIBAN1, ALOX5, DROSHA, SERPINB1, B4GALT5, KIF22, GIT2, LTBR, SLC15A4, PHTF1, SP140, PHC2, JAK2, PYGL, DNTTIP1, CSF2RB, UNC5A, CRISP3, APBB1IP, MCU, ATXN7, HAPSTR1, MGAM, SLC49A4, SQOR, APOBEC3A, PFKFB3, ACOT9, NT5C2, GPR141, RASGRP4, SECTM1, SEPTIN9, MAP3K4, DHRS9, OPRL1, SAT1, ZNF586, TLR4, DDX24, CRK, ALPK1, FAM8A1, PEBP1, RNF19B, AP5B1, KLHL2, PHF21A, TBXAS1, HCAR2, IL18RAP, APOL1, DAPP1, CEACAM6, ST3GAL4, FAM111A, ALPL, MARCKS, DENND11, CARD16, MARK2, LRRC4, PSTPIP2, FFAR2, DNMT1, NABP1, AKAP13, SLC37A3, SF3A3, KCNJ15, ST6GALNAC2, STK3, SIRT7, NFAM1, ABCA13, ZBTB34, ACSL4, ZBTB4, BCL2A1, ADGRG3, RNASEK, LYRM1, ACSS3, IL17RA, HSPBAP1, CEBPD, DDX60L, LIPM, ANKRD44, MMP8, ADPGK, TBC1D8, FKBP15, DMXL2, LACTB, FBXO21, ETS2, MAEA, NOLC1, MKNK1, CEACAM3, NOP14, WDR3, NCF2, FPR1, CEACAM1, GMFG, SVIL, ATG7, JAK3, NDEL1, RARA, PFAS, LILRB3, CC2D2A, CAMKK2, RALB, ZNF267, GK, OSM, BST1, CKLF, PEAK3, TNFAIP6, TLR8, ZSWIM6, NUCLEOLIN, APOL6, CYREN, KCNH7, MAP3K5, TRIM38, CMTM1, DEFA4, VPS9D1, DDAH2, BAZ1A, CHD6, CD300A, SIPA1L1, ITPRID2, TET2, CLEC4D, NIT1, MXD3, FRAT2, TMEM185B, NMI, RNASEL, ZFP36L1, RNF144B, MVP, CASP4, NFIL3, ATF6, C5orf58, MCEMP1, SRPK1, COP1, CPQ, C19orf38, PATL1, TPD52L2, TBK1, OR52K1, PFKFB2, S100A11, EDEM2, CASP1, SCARF1, BPI, EPSTI1, DYNLT1, NUCKS1, CTBS, DOCK5, LPCAT2, CNEP1R1, TRANK1, TRIM9, HEATR1, GYG1, FRAT1, TAP1, SLC2A3, SORL1, EPB41L5, SPRY3, H3-3A, DENND5A, CYTH4, S100A8, ARHGEF11, CD46, LYN, IFNGR2, BASP1, SLC26A8, KIAA0825, LTB4R, SLC22A4, GNAT2, HK3, ENTPD1, TMLHE, RNF24, PRELID1, KCNJ2, PLXNC1, CFLAR, TNFSF10, VMP1, CASP5, HPSE, PRKCD, SH2B2, RNF175, SBF2, EIF4E3, ZNF516, GRAMD1A, LRRK2, AGTRAP, MANBAL, BCL6, HSPA6, PACSIN2, DYSF, YIPF1, MCTP1, TSHZ3, LIN7A, THOC5, NUP188, PPP1R3D, CARS1, SLC6A6, SLC51A, USB1, NBEAL2, FYB1, XPO6, IL1B, TYMP, STEAP4, RAB24, CSAD, TLR6, LY96, MCTP2, ADCY4, ETV7, MFSD6, EIF4G3, SRBD1, DSE, TSR1, AQP9, DHRS13, VCPKMT, TNIK, FGD4, INSL6, SF3B3, BEST1, IL27, ANKRD22, SLA, TMEM140, NUMB, SPTAN1, INSYN2B, NAT10, SLC22A15, CNGB1, SEPTIN1, PARP9, OXCT1, DDHD2, CAMP, SLC25A44, AGO4, PPRC1, C9orf72, GLT1D1, MSL3, BMS1, VAV1, SLC12A6, ETV6, DECR1, HRH2, CYRIB, PSMD6, RGS19, FHIP1B, NCF4, WSB1, LAT2, ERGIC1, SIGLEC9, BCL3, CACNA1E, ICAM1, CEACAM8, LHFPL5, TRIB1, DNAH17, CSF3R, JUNB, N4BP1, SULT1B1, RAF1, FNDC3B, RAB27A, CYBC1, MYD88, TCIRG1, TLR5, RNF169, IFNAR1, TFEB, RRP1B, TMEM88, PAPLN, FBXL5, GAB2, CSNK1A1L, NLRC4, PPP4R1, HORMAD1, SATB1, PIM3, DHX34, MANBA, CR1, RBM47, NQO2, ABHD12B, AIM2, MAP4K1, GPR27, NADK, IRF1, FARSB, WDFY3, LITAF, PHF11, MGAM2, BMX, NAMPT, RTP4, IL1R2, SOD2, WDFY1, ROPN1L, CEP63, STX3, ZNF106, ELF2, SLC11A1, SMCHD1, PLAGL1, HDAC4, IRAK4, LMNB1, HAUS4, IRAK3, NSMCE3, RFX7, IL18R1, PARP1, PLAUR, ST3GAL2, GLIPR2, GBP2, GK3, IFIH1, PIK3AP1, FLOT1, RALGAPA2, LCP2, ZBED11, C1RL, FBXO38, ATXN1, ZKSCAN8, SPATA1, TAP2, STX10, CREB5, ITGAX, GALNT14, PHF20L1, C3orf62, CD177, FPR2, ABHD3, TRIM22, CEBPB, S100A9, SPI1, TRIM25, ZXDB, BAZ1B, SOS2, SLC9A8, MDN1, CNOT11, LTF, INO80, AOAH, PCYT1A, ZNF445, CD274, SPG11, DISC1, ZFYVE16, DTX3L, PANK2, SOCS3, SLC41A1, FCGR2A, SNX10, FES, IL10RB, SHOC1, ARL11, TMBIM4, ALDH1A2, SBNO2, NFYC, FUT7, NAIP

Column: mmc4.xlsx-South_Africa_TBDM_cor-Var2
Genes (112): RFESD, CLCF1, SNX19, KIF1C, BPI, TGOLN2, BZW2, ZFYVE28, FXN, TEP1, TUT7, ANKRD52, CETP, RBM6, NLRC5, HOXA9, GGH, RYK, MSANTD1, WARS1, CREBL2, ATP9A, LMCD1, NDUFAF6, ERLIN1, KIAA1143, MYO5B, F3, HIF1AN, PSTPIP2, HORMAD1, KLHDC7A, MKI67, LHFPL2, LTF, LIPM, AKAP13, HNRNPA1, KCNQ5, HCAR3, CASP7, MTF1, PRMT6, TOMM20, MYO1D, CAMP, FBXO38, TGM2, GBP1, PTPRE, CDC6, HCAR2, NR1I3, CRYZL1, GBP4, CEACAM8, LMTK2, MMP8, UNC5A, RPL22, POC1A, CD274, SPIB, GFER, PORCN, NOA1, MARCHF9, SLX9, ZNF200, ALPK3, GARIN1A, WNT9A, EZH2, MAN2A2, NPIPA1, JUP, FAM168A, PHKA2, CRISP3, TNFRSF4, IFT20, SNRPD3, TIMM9, BRD9, BCKDHB, MCMBP, TNFRSF18, LDLRAD4, BTN3A3, ACSL5, DNAJC11, ERMN, BCL2L2, CCNB2, RBBP7, P3H4, GBP5, ACIN1, WDFY3, GK, SHOC1, SDC3, DBP, NOP53, LCN2, LRRC37A3, BMX, TMEM128, BIVM, CXXC5, EPG5, DSTN

Column: mmc4.xlsx-Romania_TBDM_cor-Var2
Genes (383): PITHD1, STAT1, GIGYF1, NAGA, PDCD1LG2, ARHGAP4, RALGAPA2, ALDH16A1, KIDINS220, NRBP2, ASGR2, ST14, ALOX15, ANTKMT, SCARF1, TMC8, ALG9, HHEX, EPHA1, PDHB, USP20, SATB2, PRKAG1, RUVBL1, BAIAP3, SPG11, CHTF18, RRP9, ZFP36L1, CDKN2C, NHP2, ABCA1, SLC15A2, MGAT5, STMN3, EIF3K, FAM228B, TRIT1, B3GAT3, SCN5A, PADI6, PTGFRN, TUT1, CD300C, STK35, GOLPH3L, TTLL3, NUBP2, BRD10, MRPL9, PRDM1, INTS5, CD274, INO80C, BATF2, GCDH, TET3, IRF2BP1, UBE4A, GTF2IRD1, KLF7, RIN1, FOXP1, PFKL, RNF220, TLE5, DSEL, SAMD9L, TP53INP2, MAPK1IP1L, SUSD6, MR1, PTPRE, RAB44, COX6B2, CTSK, PNISR, DBP, FLVCR1, GPR34, SYTL1, TAP1, BCL6, RIC1, ATG2A, HMGXB4, EMILIN2, RXFP4, MAD1L1, MGAM2, PTOV1, TRMT1, RPN1, RRAS2, SHOC1, LEPROT, BOLA3, LRP3, STX3, NELFB, LGR6, LGALS8, ATXN7, FYB1, TBC1D2B, AFF1, ING3, ORAI1, SUDS3, ITGA7, CLCN6, VPS13B, ANKRD22, THOP1, RABEP2, GNG3, IFIH1, COLGALT1, CEP63, NAALADL1, PALB2, CNIH3, PLAGL1, MSH4, ENHO, PLEKHG6, WDR89, RALGAPB, MSL3, MGMT, ARMC6, FCN1, RNF24, GARRE1, DHRS4, ACOT9, NOA1, TNRC6B, LPCAT2, WSB1, BTK, UBN2, GBP1, MBD5, CENPL, ANO9, FRMD8, DIS3L2, SHC2, ZNF805, CMTM1, CD3G, CAPN3, BBC3, PSTPIP2, TRMT2A, PRMT7, LIPM, KLHL6, UBE3B, CHI3L2, DDX17, AIM2, TASP1, COMT, SBF2, HKDC1, SEPTIN1, LHFPL5, UAP1L1, PLSCR1, CERKL, MCM7, FNDC3B, PPP1R7, VEZF1, NECAP1, COG5, GCH1, MARCHF9, UXS1, JUND, PSEN2, TIGD3, ABHD12, EFCAB14, TRMT61A, BBIP1, ASF1B, PIK3AP1, BAX, P2RY14, ACIN1, IRAK3, GIPR, OLFM4, MED26, NUDC, RNF126, BOP1, SMCR8, INPP4A, IL10RB, ANP32B, RIC8A, EVC, CALHM6, MAZ, DDIAS, DDX39B, VDAC2, RBM5, CCS, REL, NPIPB5, DNAI3, ATR, QTRT1, CCR4, ZNF207, UQCRFS1, BRF1, TBC1D10C, EEF1AKMT4, GAB3, CDK4, MED12L, CELF2, CLIP1, WDR46, LONP1, NCOA3, DNAJB1, UTY, SHMT2, SLFN11, TUG1, BAG1, TRIM22, BRI3BP, TNFSF10, NLRC5, CREB5, CHCHD3, NDRG2, NUMB, APOA2, MEGF6, SPIN1, SPATA21, ANXA6, MLYCD, COQ7, SOS2, ITGB3BP, SLC20A1, CUX1, BCLAF3, ENTPD1, PARP9, POLRMT, LRRC4, SYNRG, FAM168B, UNC5A, SETD5, ASL, ZC3HAV1, HLA-DQA2, NFKBIZ, FKBPL, C1QB, SLX4IP, LIPN, DMTF1, MLXIPL, IMP4, MIDEAS, SGK1, SCRIB, CHMP7, RIMOC1, TIFA, PRMT1, PLCD1, CFLAR, SLC75A1, EPOR, DST, DDX54, PRDM2, EPG5, ABCA13, NARS2, TAP2, LMNA, SETBP1, TMOD4, FBXO11, LONRF3, TSR2, SIT1, CD7, GPATCH2L, SRSF6, MOCS1, ERVK3-1, ABHD17B, CRIP1, ZNF655, PWP1, ADCK2, GLRX, SESTD1, SOS1, TEDC1, MPG, ACAN, SNRNP70, DUSP3, APOL4, ZNF681, ASPHD2, EMSY, LHFPL2, KDM5D, HACL2, NDUFV1, E4F1, HSPBAP1, ZNF107, EEPD1, MCC, CLIC3, EPHB1, SIGLEC12, SEPTIN4, ETV7, PTDSS1, STK11IP, TRIP6, VMA22, PPP1R3B, PGA5, UBXN2B, KMT2C, B3GALT6, DUSP18, SCRN2, APOL6, HIVEP1, ZNF530, PBXIP1, DOCK5, KCNJ2, WDR82, RNF213, ERCC8, KLF5, MMP8, HOOK2, SYNJ1, EIPR1, GPAA1, CCDC43, ZNF623, ZNF839, OMG, CKLF, CFAP20, NCAPH2, GBP4, EMD, CD5, PARK7, ROCK2, DUS3L, C2CD3, SARAF, ITPA, PEBP1, SIGIRR, DUS1L

Column: mmc4.xlsx-Romania_TB_cor-Var2
Genes (306): MYSM1, CBFA2T2, HECTD1, SMAD5, DMXL1, ZNF532, WNT16, TAOK1, ST8SIA6, SHPRH, SMG1, INTS6L, ZNF92, PTBP2, PCMTD1, COX5B, CFAP97, SHMT2, ZNF43, BDP1, C14orf119, BRWD1, TAPBPL, PDE12, BRK1, ACKR3, CCNT1, LRRFIP2, SLC5A3, KLHDC3, SOX30, PHIP, EEIG2, ATP11C, RBM12B, KTN1, AKT3, ABCD2, MAN1A2, TRAPPC3, NXPE3, RPL8, ANKRD44, NOP2, NDUFB11, ARFGEF2, CPOX, PQBP1, TIPE2, PHC3, STK26, EML4, PRKAA1, KLF12, MTMR9, EFHD2, TMEM102, ZBTB17, ARMC1, RASA1, VPS13A, ADD3, RAB11FIP2, SSR4, SLC38A9, ZNF441, CORO1A, MBNL2, SSNA1, OTUD4, NAPEPLD, USP40, NFKBIB, RNF125, DGKH, FAM13B, TMEM106B, NFAT5, LMF2, PPP4R2, RNASEL, PTPN11, MIB1, MGAT4A, PURA, ZNF236, NDUFS2, SLC30A9, TAF1, EED, PIKFYVE, PRPF31, VPS28, PPP1R15B, LTB4R, MCRIP1, TRIR, TNNI2, C10orf88, DDX41, PLAAT2, ZBTB38, APEH, GIMAP5, ZNF644, TBCB, ABCB10, MOB1B, PRKACB, ZNF518A, PALS1, KDF1, ZNF700, SLC25A12, XPO4, STRN3, EDEM3, LAMTOR4, CSGALNACT2, NAIP, ASXL2, ATP5F1B, RALGAPA1, MALT1, GMPR2, EIF4E3, TRIM52, GOLGA4, MSRA, DLG1, ANP32A, PGGT1B, BMPR1A, FAM133B, MZT1, SNRPB, UBE3A, DNAJB14, RENBP, CHST14, UBXN4, CCNC, SNX13, TGFBR1, PRR14L, ZNF621, NDUFA3, SLC35F5, INPP4B, BCKDHB, KLHDC10, LAMTOR2, SS18, RPS6KA3, CEP290, TRIM33, ENO1, FRMD6, KMT2A, ZNF222, FAM169A, KIF20B, PEX1, TAF2, ZNF567, ZNF45, TPI1, ZNF699, MSL2, PHF6, ZNF622, ATP5F1D, MYBL1, RO60, SHFL, BLOC1S1, SMARCD2, LMLN, DYNLT1, CEP85L, OGT, SNX16, NDUFB4, PIK3CA, ALDH1A2, AGT, MYC, DENND11, MEX3C, EIF3K, LATS1, HOOK1, TC2N, ZNF24, CLINT1, FBXL3, KLHL32, PSIP1, LPIN1, LRRC61, SLC4A7, MAPK14, SREK1, PTPN4, PKD2, LCOR, ITGB1BP2, RBL2, DCUN1D1, PANK3, TUG1, SND1, CCS, ELOVL6, PRPF19, THAP1, MBIP, AFF4, ZNF25, ZNF770, DOCK10, ZNF764, CELF1, ZBTB37, TGFBR3, POLK, DDX17, TNRC6A, UBXN1, HASPIN, CFAP298-TCP10L, FZD3, SP3, TSG101, PLEKHF2, KIF21A, EMD, PCID2, LYST, RAP2C, LRRC58, KLHL20, ZNF41, LST1, WAPL, TMEM267, ZNF33A, DCAF16, LIMD2, PCNX4, CCT7, PRDX5, KLHL42, BAX, ZNF615, SLC75A1, TBC1D22A, PPP4C, TYW3, CD37, HMG20A, GPRIN3, KCNAB1, PAN3, CFP, TP53TG5, ZNF75D, AURKAIP1, CUEDC2, DYNC1LI2, PES1, FAM3A, RBAK, TMTC3, TRUB1, NPM3, ZMYM2, ABCF2, MAP9, CASP8AP2, CCDC124, OSBPL8, GOLGA8K, RSRC2, DTWD1, FBXW7, PARP15, SLC22A4, TMEM135, ZNF639, BORA, PRPF39, TOGARAM1, ZNF484, ETAA1, USP47, IKZF2, NEDD1, UHMK1, MAP3K7, UBE4A, C5orf24, TMF1, PTGS2, ZMYND11, TCF12
